Paper: PMC12756432
Gene lists read by software from the paper's tables and supplementary files (Rummagene). Names were converted to human gene symbols, whatever the organism studied; row order is not kept.

Column: Supplementaryfile1.docx-1-Gene
Genes (1631): A1BG, A2M, AAAS, AAMP, AARS1, AARS2, ABAT, ABCB10, ABCB7, ABCD3, ABCE1, ABCF1, ABCF2, ABCF3, ABHD12, ACAA2, ACACA, ACAD11, ACAD9, ACADSB, ACADVL, ACAT1, ACBD3, ACIN1, ACLY, ACO2, ACOT9, ACOX1, ACSF3, ACSL3, ACSL4, ACTB, ACTBL2, ACTC1, ACTG1, ACTL6A, ACTN1, ACTN4, ACTR10, ACTR1A, ACTR2, ACTR3, ACTRT1, ADAM17, ADD3, ADH5, ADPGK, ADSL, ADSS2, AFG2A, AFG3L2, AGK, AGO2, AGPS, AHCY, AHCYL1, AHSA1, AHSG, AIFM1, AIMP2, AKAP1, AKAP11, AKAP8L, AKR1E2, AKT1, ALB, ALDH16A1, ALDH18A1, ALDH1B1, ALDH2, ALDH3A2, ALDH5A1, ALDH7A1, ALDH9A1, ALDOA, ALG1, AMBRA1, AMFR, ANAPC7, ANKFY1, ANKRD13A, ANLN, ANO6, ANXA1, ANXA2, ANXA5, AP1B1, AP1G1, AP1M1, AP2A1, AP2M1, AP3B1, AP3D1, AP3M1, APAF1, APBB1, APEH, APMAP, APOB, APP, APRT, ARCN1, ARF4, ARFIP2, ARHGAP1, ARHGEF1, ARHGEF2, ARIH1, ARIH2, ARL6IP5, ARL8B, ARMCX2, ARMCX3, ARPC2, ARPC4, ASMTL, ASNS, ASS1, ATAD3A, ATAD3B, ATAD3C, ATG12, ATG13, ATG14, ATG16L1, ATG2A, ATG2B, ATG4A, ATG4B, ATG4C, ATG4D, ATG5, ATG7, ATG9A, ATIC, ATM, ATP1B1, ATP2A2, ATP4A, ATP5F1A, ATP5F1B, ATP5IF1, ATP5PB, ATP6AP1, ATP6V0D1, ATP6V1A, ATP6V1B2, ATP6V1G1, ATP6V1H, ATP7B, ATXN10, AUP1, B3GAT3, BABAM2, BAG2, BAG3, BAG4, BAG5, BAG6, BAK1, BAX, BBC3, BCAS3, BCAT2, BCCIP, BCKDHA, BCKDK, BCL2, BCL2L1, BCL2L13, BCS1L, BECN1, BET1, BEX2, BIRC2, BLMH, BLOC1S1, BLTP3A, BLVRA, BNIP3, BNIP3L, BRIX1, BSG, BST2, BUB3, BYSL, BZW1, BZW2, C1QBP, C9orf72, CA2, CAD, CALCOCO2, CALR, CALU, CAMK2D, CAND1, CANX, CAP1, CAPN1, CAPN11, CAPN2, CAPZB, CARM1, CARS1, CARS2, CAT, CAV1, CBL, CBR1, CCAR1, CCDC47, CCT2, CCT3, CCT4, CCT5, CCT6A, CCT7, CCT8, CCZ1B, CD55, CD81, CDC20, CDC27, CDC34, CDC37, CDC5L, CDC73, CDIPT, CDK1, CDK11A, CDK5RAP3, CDK8, CDKAL1, CDKN2A, CERS1, CFAP20, CFL1, CHAF1B, CHCHD3, CHD4, CHDH, CHEK2, CHMP2A, CHMP5, CHUK, CIAO1, CISD1, CISD2, CKAP4, CKB, CLEC16A, CLIC1, CLINT1, CLP1, CLPB, CLPP, CLPTM1L, CLTC, CLUH, CMAS, CNDP2, CNN3, CNOT4, CNP, COASY, COG6, COPA, COPB1, COPB2, COPG1, COPZ1, COQ6, CORO1A, CORO1B, CORO1C, CORO7, COX15, CPNE1, CPNE3, CPSF2, CPSF6, CPT1A, CPVL, CREB1, CRLF3, CRNKL1, CRTAP, CS, CSDE1, CSE1L, CSK, CSNK2A1, CSNK2A2, CSNK2B, CSTF1, CSTF3, CTBP1, CTBP2, CTNNBL1, CTNND1, CTPS1, CTTN, CUL2, CUL3, CUL4A, CUL4B, CUL5, CWC22, CYB5R1, CYC1, CYP20A1, CYP51A1, DAP3, DARS1, DARS2, DAZAP1, DBN1, DBR1, DCAF8, DCD, DCPH1, DCTN4, DCXR, DDB1, DDB2, DDI2, DDOST, DDX1, DDX17, DDX18, DDX19A, DDX21, DDX23, DDX27, DDX39A, DDX39B, DDX3X, DDX46, DDX47, DDX49, DDX5, DDX52, DDX54, DDX56, DDX6, DEF8, DEK, DERA, DGKE, DHFR, DHRS7B, DHX15, DHX29, DHX30, DHX38, DHX57, DHX9, DIAPH2, DIS3, DISC1, DKC1, DLD, DLST, DNAJA1, DNAJA2, DNAJA3, DNAJC3, DNAJC7, DNM1L, DNM2, DNMT1, DNPEP, DOCK7, DPM1, DPP3, DPP9, DPYSL2, DPYSL3, DPYSL5, DRG1, DRG2, DSG2, DSP, DTL, DTYMK, DUSP1, DYNC1H1, DYNC1I2, DYNC1LI1, EARS2, EDC3, EDC4, EED, EEF1A1, EEF1G, EEF2, EFTUD2, EHD1, EHD4, EIF2AK2, EIF2B1, EIF2B3, EIF2B5, EIF2S1, EIF2S2, EIF2S3, EIF3A, EIF3B, EIF3C, EIF3D, EIF3E, EIF3F, EIF3G, EIF3I, EIF3L, EIF4A1, EIF4A2, EIF4A3, EIF4G1, EIF4G2, EIF5B, EIPR1, ELAC2, ELAVL1, ELP1, ELP3, EMC1, EMC4, EMD, EML2, ENO1, EP300, EPB41L3, EPB41L5, EPHA2, EPHX1, EPPK1, EPRS1, EPS15, EPS8L2, ERAL1, ERLIN2, ERO1A, ESYT1, ESYT2, ETF1, ETFB, EWSR1, EXD2, EXOC4, EXOSC10, F13A1, FADS2, FADS3, FAF1, FAF2, FAM120A, FAM20B, FANCC, FAR1, FARSA, FARSB, FASN, FASTKD4, FASTKD5, FBL, FBXL18, FBXL4, FBXO22, FBXO3, FBXO7, FBXW11, FBXW7, FDPS, FDXR, FECH, FEN1, FERMT2, FH, FIG4, FIS1, FKBP15, FKBP4, FKBP8, FLII, FLNB, FLNC, FLOT1, FLOT2, FLT3, FMR1, FNIP2, FNTB, FOXO3, FSCN1, FTMT, FTSJ3, FUBP3, FUNDC1, FUS, FXR1, FXR2, FYCO1, G3BP2, G6PD, GABARAP, GABARAPL1, GABARAPL2, GADD45GIP1, GAK, GALK1, GANAB, GAPDH, GAPVD1, GARS1, GART, GATAD2B, GBA1, GBF1, GCC1, GCDH, GCLC, GDAP1, GDI1, GDI2, GFAP, GFM1, GFPT1, GFPT2, GHDC, GLB1, GLS, GLT8D1, GLUD1, GLUL, GMDS, GMPPA, GMPS, GNA11, GNA13, GNAI2, GNAS, GNB2, GNL1, GNL2, GNL3, GOLGA4, GOLGA5, GOLGB1, GOPC, GORASP2, GOSR1, GOT1, GOT2, GPCPD1, GPD2, GPHN, GPI, GPS1, GPSM1, GRHPR, GRN, GRWD1, GSK3A, GSPT1, GSTP1, GTF3C1, GTF3C4, GTF3C5, GTPBP1, GYS1, HACD3, HACL2, HADHA, HADHB, HARS2, HAT1, HAUS4, HBD, HBS1L, HCCS, HDAC1, HDAC2, HDAC3, HDAC6, HDGF, HDHD5, HDLBP, HGH1, HGS, HIF1A, HILPDA, HK1, HK2, HLA-A, HLA-C, HMBS, HMGB1, HMGCS1, HNRNPA1, HNRNPA2B1, HNRNPA3, HNRNPAB, HNRNPC, HNRNPD, HNRNPDL, HNRNPF, HNRNPH1, HNRNPH2, HNRNPK, HNRNPL, HNRNPM, HNRNPR, HNRNPU, HNRNPUL1, HP1BP3, HPF1, HPRT1, HRAS, HS1BP3, HS2ST1, HSD17B10, HSD17B12, HSDL2, HSP90AA1, HSP90AB1, HSP90B1, HSPA13, HSPA1A, HSPA1L, HSPA4, HSPA4L, HSPA5, HSPA6, HSPA8, HSPA9, HSPB1, HSPD1, HSPH1, HTRA2, HTT, HUWE1, HYOU1, IAPP, IARS1, IARS2, IBA57, IDH1, IDH2, IDH3A, IDH3B, IDH3G, IGF1, IGF2BP1, IGF2BP2, IGF2BP3, IGF2R, IKBKG, IL24, IL25, ILF2, ILF3, ILK, IMMT, IMPDH2, IPO5, IQGAP1, IRAK1, IRF3, IRGM, ITCH, ITPR2, IVD, JMJD6, JUP, KARS1, KDELR1, KDM3B, KEAP1, KHDRBS1, KHNYN, KIAA0232, KIAA1671, KIF11, KIF1A, KIF3A, KIF3B, KIF5B, KMT2C, KPNA2, KPNA4, KPNA5, KPNA6, KPNB1, KRAS, KRT15, KYAT3, L2HGDH, LAMP2, LANCL1, LANCL2, LAP3, LARS1, LARS2, LBR, LDB1, LDHA, LDHB, LGALS1, LGALS3BP, LIG3, LLGL1, LMAN1, LMCD1, LMNA, LMNB1, LMNB2, LMO7, LONP1, LONP2, LPCAT3, LRBA, LRCH2, LRCH4, LRPPRC, LRRC40, LRRC47, LRRC59, LRRK2, LTA4H, LUC7L2, LUC7L3, LYAR, MACROH2A1, MADD, MAEA, MAGED2, MAGOHB, MAGT1, MAP1A, MAP1LC3A, MAP1LC3B, MAP1LC3B2, MAP1LC3C, MAP2K1, MAP2K2, MAP2K3, MAP2K7, MAP3K7, MAP4K4, MAPK1, MAPK14, MAPK15, MAPK3, MAPK8, MAPK9, MAPKAPK2, MARCHF5, MARS1, MAT2A, MATR3, MAVS, MBNL2, MBOAT7, MCCC2, MCL1, MCM2, MCM3, MCM4, MCM5, MCM6, MCM7, MCMBP, MCU, MDH1, MEGF8, METAP1, METTL17, MFF, MFN1, MFN2, MIEF1, MIF, MIOS, MKRN2, MLF2, MMS19, MON1A, MON1B, MON2, MOV10, MRE11, MRI1, MRPL3, MRPL37, MRPL4, MRPL44, MRPS16, MRPS2, MRPS27, MRPS30, MRPS34, MRPS5, MRPS7, MRPS9, MSRB2, MST1, MT-CO2, MT-ND5, MT-ND6, MTA2, MTARC1, MTARC2, MTCH2, MTERF3, MTFP1, MTHFD1, MTMR9, MTOR, MTPAP, MTX1, MTX2, MUC1, MUL1, MYBBP1A, MYH11, MYH9, MYLK, MYO1B, MYO6, MYO9B, NAA10, NAA15, NAA16, NADK2, NADSYN1, NAE1, NAMPT, NAP1L1, NARF, NARS1, NARS2, NAT10, NAXE, NBN, NBR1, NCAPD2, NCKAP1, NCLN, NDC1, NDRG1, NDUFA10, NDUFA9, NDUFAF4, NDUFS1, NDUFS2, NDUFS7, NDUFV1, NEDD4L, NEFM, NELFB, NEXN, NFE2L2, NFKB1, NFKB2, NFS1, NIBAN2, NIPSNAP1, NIPSNAP2, NKAP, NKRF, NLE1, NLRP3, NMD3, NME1, NME4, NME6, NOD2, NONO, NOP2, NOP56, NOP58, NPEPPS, NPLOC4, NR1D1, NR4A1, NRF1, NSDHL, NSF, NSUN2, NT5C2, NT5DC2, NUCLEOLIN, NUDCD1, NUDT19, NUP155, NUP205, NUP214, NUP54, NUP85, NUP88, NUP93, NUP98, NXN, OAS3, OAT, OCIAD1, OCRL, OGT, OLA1, OPA1, OPTN, ORC5, OSBP, OSBPL11, OSBPL5, OSBPL8, OSBPL9, OXCT1, OXSR1, P4HA1, P4HA2, P4HB, PA2G4, PABPC1, PABPC4, PAF1, PAFAH1B1, PAICS, PAK2, PALLD, PANK4, PAPSS1, PAPSS2, PARD6B, PARK7, PARL, PARP1, PATL1, PC, PCBP1, PCBP2, PCK2, PCNA, PCYOX1, PDCD6IP, PDE12, PDHA1, PDIA3, PDIA6, PDK1, PDK2, PDK3, PDLIM5, PDP1, PELO, PES1, PEX13, PFAS, PFKL, PFKM, PFKP, PGAM1, PGAM5, PGD, PGK1, PGK2, PGM1, PGM2, PGM3, PGS1, PHAF1, PHB1, PHB2, PHF6, PHGDH, PI4K2A, PI4KB, PICALM, PIGK, PIGS, PIGT, PIK3C3, PIK3R4, PIN1, PINK1, PIP4K2B, PIP4K2C, PITRM1, PKM, PKN1, PKN2, PLAA, PLCG1, PLEC, PLEKHA1, PLOD2, PLRG1, PLSCR1, PM20D2, PMPCA, PMPCB, PMS2, PNO1, PNP, POFUT1, POLA2, POLD1, POLD2, POLR1C, POLR2B, POLR2H, POLR3A, POLR3B, POR, PPARGC1A, PPAT, PPFIA1, PPFIBP1, PPIB, PPIL4, PPM1F, PPM1G, PPME1, PPOX, PPP1R7, PPP2R1A, PPP2R2A, PPP2R2D, PPP2R5C, PPP3CA, PPP5C, PPWD1, PRCC, PRDX1, PRDX4, PRDX6, PREB, PREP, PRIM1, PRIM2, PRKAA1, PRKAA2, PRKACA, PRKACB, PRKAG1, PRKAR1A, PRKAR2A, PRKCD, PRKCI, PRKD2, PRKD3, PRKDC, PRKN, PRMT1, PRMT3, PRMT5, PRP4K, PRPF19, PRPF3, PRPF31, PRPF38B, PRPF4, PRPF6, PRPF8, PRPS1, PRPSAP1, PSAT1, PSMA7, PSMB2, PSMB5, PSMC1, PSMC3, PSMC4, PSMC5, PSMC6, PSMD1, PSMD11, PSMD12, PSMD13, PSMD14, PSMD2, PSMD3, PSMD4, PSMD6, PSMD8, PSMG3, PSPC1, PTBP1, PTCD3, PTEN, PTGES3, PTPMT1, PTPN1, PTPN11, PTRH2, PUF60, PUM2, PUS1, PWP1, PYCR1, PYGB, PYGL, QARS1, RAB10, RAB11FIP5, RAB1B, RAB21, RAB35, RAB7A, RABGAP1, RACGAP1, RACK1, RAD23B, RAD9A, RALGAPA1, RAN, RANBP2, RANGAP1, RAP1B, RARS1, RB1CC1, RBBP4, RBBP5, RBBP7, RBM12, RBM14, RBM22, RBM25, RBM39, RBMX, RCAN1, RCC1L, RCC2, RCN1, RDH13, RECQL, REEP5, RELA, RETREG1, RFC1, RFC2, RFC3, RFC5, RFWD3, RHOA, RHOT1, RHOT2, RIC8A, RIGI, RIMOC1, RIPK1, RMC1, RMDN3, RMP64, RNF121, RNF31, RNF41, RNH1, RNPEP, RO60, ROCK2, RPA1, RPL10, RPL10A, RPL11, RPL12, RPL13, RPL13A, RPL14, RPL15, RPL17, RPL18, RPL18A, RPL19, RPL21, RPL22, RPL24, RPL27A, RPL28, RPL29, RPL3, RPL32, RPL34, RPL35A, RPL36, RPL38, RPL4, RPL5, RPL6, RPL7, RPL7A, RPL8, RPL9, RPLP0, RPN1, RPN2, RPS11, RPS12, RPS14, RPS15A, RPS16, RPS17, RPS18, RPS2, RPS20, RPS23, RPS25, RPS26, RPS27A, RPS27L, RPS3, RPS3A, RPS4X, RPS5, RPS6, RPS6KA1, RPS6KA3, RPS8, RPS9, RPSA, RPTOR, RRAGA, RRAGC, RRM1, RSL1D1, RTCB, RTF1, RTN3, RTN4, RUVBL1, RUVBL2, SACM1L, SAE1, SAMHD1, SAMM50, SAR1A, SAR1B, SARS1, SARS2, SCAMP3, SCD, SCFD1, SCO2, SCRIB, SCRN1, SCYL1, SDCBP, SDHA, SEC16A, SEC22B, SEC23A, SEC23B, SEC24A, SEC24B, SEC24C, SEC31A, SEC61A1, SEC61B, SEC62, SEC63, SEH1L, SELENBP1, SENP3, SEPTIN10, SEPTIN11, SEPTIN2, SEPTIN7, SEPTIN8, SEPTIN9, SERPINB1, SERPINB6, SERPINH1, SESN2, SF1, SF3A1, SF3A2, SF3B1, SF3B2, SFPQ, SFXN1, SGPL1, SH3GLB1, SHC1, SHMT1, SHMT2, SHPK, SIAH1, SIAH3, SIRT1, SIRT2, SIRT3, SKP2, SLC12A2, SLC12A4, SLC12A6, SLC16A1, SLC25A1, SLC25A10, SLC25A12, SLC25A13, SLC25A22, SLC25A24, SLC25A25, SLC25A3, SLC25A4, SLC25A5, SLC2A3, SLC33A1, SLC3A2, SLFN11, SMAD2, SMAD3, SMARCA5, SMARCAD1, SMARCD1, SMARCD2, SMC1A, SMS, SMU1, SMURF1, SNAP47, SNCA, SND1, SNRNP200, SNRNP40, SNRNP70, SNTB2, SNX1, SNX17, SNX2, SNX27, SNX3, SNX30, SNX4, SNX6, SNX9, SOAT1, SORD, SPATA18, SPATA33, SPCS2, SPECC1, SPG21, SPHK2, SPTAN1, SPTBN1, SPTBN2, SPTLC1, SPTLC2, SQSTM1, SRC, SREBF1, SREBF2, SRP54, SRP68, SRP72, SRPK1, SRPRA, SRPRB, SRRM2, SRRT, SRSF1, SRSF4, SRSF6, SSB, SSRP1, ST13, ST7, STAM2, STARD7, STAT3, STEAP3, STIM1, STIP1, STK26, STK38, STK4, STOM, STOML2, STRAP, STRN4, STT3A, STT3B, STUB1, STX10, STX12, STX17, STXBP1, SUCLA2, SUDS3, SUN1, SWAP70, SYNCRIP, SYNE2, TAB1, TAF5, TAFAZZIN, TALDO1, TARDBP, TARS1, TARS2, TAX1BP1, TBC1D15, TBC1D17, TBC1D22A, TBC1D24, TBC1D4, TBC1D5, TBCE, TBK1, TBL1XR1, TBL2, TCHP, TCP1, TDRKH, TECR, TES, TEX10, TFE3, TFEB, TFG, TFRC, TGFB1, TGM2, THOC2, THOP1, THUMPD1, THUMPD3, TIGAR, TIMM23, TIMM44, TIPE1, TJP2, TLK2, TLN1, TM9SF3, TMEM11, TMEM165, TMEM33, TMEM43, TMPO, TMX3, TNF, TNPO1, TOM1, TOMM20, TOMM22, TOMM40, TOMM5, TOMM6, TOMM7, TOMM70, TOP1, TOR1AIP1, TOR1AIP2, TP53, TPP1, TPP2, TPT1, TRA2B, TRAF2, TRAF6, TRAFD1, TRAP1, TRAPPC12, TRIM21, TRIM25, TRIM26, TRIM27, TRIM28, TRIM5, TRIP11, TRIP13, TRIP6, TRMT1, TRMT10C, TRMT5, TRMU, TRNT1, TSC2, TSEN2, TSG101, TSLIG3A, TSLIG3B, TSPO, TSR1, TTC38, TTLL12, TUBA1A, TUBA1B, TUBA1C, TUBA8, TUBAL3, TUBB, TUBB2A, TUBB2B, TUBB4A, TUBB4B, TUBB6, TUBG1, TUBGCP3, TUFM, TUG1, TXN, U2AF1, U2AF2, U2SURP, UAP1L1, UBA1, UBA2, UBA3, UBA52, UBAP2L, UBB, UBC, UBE2A, UBE2D1, UBE2D2, UBE2D3, UBE2D4, UBE2E3, UBE2G2, UBE2J2, UBE2L3, UBE2N, UBE2Z, UBLCP1, UBR4, UBXN1, UBXN6, UCHL1, UCKL1, UFL1, UFSP2, UGDH, UGP2, ULK1, UMPS, UPF1, UPF2, UQCRC1, UQCRC2, USP14, USP15, USP30, USP33, USP35, USP36, USP39, USP47, USP8, USP9X, UTP18, UVRAG, VAC14, VAMP7, VAPA, VAPB, VARS1, VCAM1, VCP, VDAC1, VDAC2, VDAC3, VIM, VIPAS39, VPS13A, VPS13C, VPS13D, VPS16, VPS26A, VPS26B, VPS26C, VPS29, VPS35, VPS37A, VPS41, VPS45, VTN, VWA8, WARS1, WASHC4, WDFY1, WDHD1, WDR1, WDR12, WDR18, WDR26, WDR41, WDR45, WDR46, WDR6, WDR70, WDR77, WFS1, WIPI1, WIPI2, WRNIP1, WWOX, XIAP, XPO1, XRCC5, XRCC6, XRN1, XRN2, YARS1, YARS2, YBX1, YES1, YKT6, YME1L1, YTHDC1, YTHDC2, YWHAB, YWHAE, YWHAG, YWHAH, YWHAZ, ZBTB17, ZC3H15, ZC3H18, ZC3HAV1, ZDHHC13, ZFYVE1, ZFYVE16, ZNF277, ZNF326, ZNF512, ZNF622
